Paper: PMC9811895
Source: Rummagene, which extracts columns of genes from supplementary tables. Genes are given as human symbols even where the study used another organism, and not in the table's order.

Column: 41598_2022_Article_26043.nxml--Name
Caption: and the interaction modes between naringenin and key target proteins (RELA, AKT1, MAPK1 and MAPK**3**)  Molecular docking parameters and results for the 4 targets that bind to naringeninYRELAMAPK3MAPK1AKT1
Genes (12): TNF, STAT3, RELA, TP53, SRC, CASP3, VEGFA, IL6, AKT1, EGFR, MAPK3, MAPK1
